Paper: PMC11556745 (part 2 of 2)
Source: Rummagene, which extracts columns of genes from supplementary tables. Genes are given as human symbols even where the study used another organism, and not in the table's order.

Column: pone.0302344.s004.xlsx-IPA_USR-Upstream_Regulator
Genes (1232): SPHK2, BMPR2, SPHK1, EBF1, IRS1, FUT8, TBX21, TNFRSF9, CYP19A1, DIO3, ALDH1A2, CDC42, TNFSF10, NCSTN, STAT6, HMG20A, MYC, RHOA, IKBKE, FOXO3, HRG, FGFR1, BTK, RNF5, MAP3K1, MAPK7, PIWIL4, RRAS2, CELF1, EOMES, NR4A3, IL10RA, TOR1AIP1, E2F3, TRIM24, COP1, PRDM16, NAMPT, KDR, IFITM1, IRF7, LACTB, SPZ1, LGALS1, HEMK2, N4BP1, TNFRSF12A, ADIPOQ, KLF1, SQSTM1, ITGB3, F2, TAF1D, CYP2E1, PTP4A1, PRKDC, TICAM2, DNASE2, CAMP, PRKAR2B, TNC, VCAN, RELB, KLF11, MAPK8, DKK1, IGF1R, CD86, NUPR1, FAAH, FBN1, MAFB, ITGAM, YBX1, SMAD3, KL, IZUMO1R, CCN2, TLR5, PLAGL1, PRKCD, HRH3, CTLA4, S1PR2, ZFP36, DDX4, APH1A, UPF2, AHI1, FGF2, SCGB1A1, MSC, IL15RA, BACH2, PIN1, CLEC10A, KITLG, HMOX1, STK26, ENG, MIF, RGS4, CD276, SMARCA4, RNASEH2B, ELAVL1, IL13, TRAF3, TRAF7, ZIC2, ITGB2, F3, SMARCA5, TFDP1, ARL4D, CEACAM1, IL3, PAEP, RELA, CBFB, TP53, LRP1, BECN1, IL18, SOX4, HCAR2, TNFRSF21, ACVR1, PLAU, SRF, NFATC4, BMP10, ODC1, HTT, RC3H2, ADA, KCNN4, NEU3, DICER1, RANBP3L, MBTD1, NR1I2, USP1, NLRX1, TLN1, TP73, PGLYRP2, GRN, NTRK2, CYP1A1, SMARCB1, HMGB1, KDM1A, ATG7, EZH2, FOXP3, FLCN, TBK1, NR1H2, ORMDL3, GRIN2A, C1QA, DRD2, ANGPT1, SH3BP2, IL15, APP, DGCR8, CHEK1, PINK1, CLU, EPHA2, WWTR1, ZBTB7B, METTL3, RBX1, MXD1, FOXA1, CDK1, IRAK3, TYROBP, PGR, CUX1, ACVRL1, GDF2, BAX, PRKCE, SORL1, IL2, TSC22D3, ZEB2, CHADL, FOXO4, VASP, MMP12, CD80, GABARAPL1, CTCF, MSI2, ADAM12, ZFP91, IL1B, CSNK2A1, TNFRSF1A, SPARC, ADAM15, CBX1, SCAP, OSCAR, SENP3, BRD7, STIM1, CIZ1, THPO, ID2, JAK1, LAMA5, P2RY6, FABP3, CTNNB1, CYP1B1, HNRNPAB, JAK3, NOS3, FOSL2, B2M, AREG, EIF4B, NOTCH3, PTGES, HNRNPU, IL12B, EHMT2, CAT, LRP1B, PSEN2, NR3C1, ETS2, IFT88, TRRAP, HSPB1, METTL14, JUN, IRF6, ANXA7, TCL1A, NEDD9, KAT2B, PROC, NR3C2, ALOX15, OCLN, SRSF1, HOXC6, BPIFA1, MMP14, AIP, PRR11, PTBP1, STAT5B, MAPKAPK2, NAA10, L2HGDH, IRAK1, C2CD5, CDX1, CD4, FZD9, SMAD4, ZNF217, INSR, PTGER4, FASLG, ESR1, NSD3, MAX, CDK5R1, NUDT21, PURA, GNRH1, QKI, S100A9, STK11, KRT17, CITED2, SOCS1, ITGA4, TYK2, FBXW7, RORC, SIN3A, DNMT3B, IL24, DDB1, STAG2, IL6R, SMURF1, ADORA2B, KRAS, HNF1B, ACKR2, BCOR, MRGPRX3, TLR2, RASGRF1, IFNG, PTPN11, AVP, ANGPT2, TRPM7, MEF2D, GRIN3A, FOXL2, RND3, PTEN, CREB1, STK40, IL2RG, CREBBP, SHC1, TRPS1, HELLS, MFSD2A, HOXA3, FLI1, SKI, KLF5, TGFA, USP18, IL27, ITGA11, C3, IL2RB, UCHL1, NEIL2, SLFN12L, IFNA2, BNIP3L, NFKBIA, IKZF2, EIF3F, FZR1, IGF1, MAGI1, CBX7, BCL2, PTH, NGFR, IRF3, RANBP9, ZC3H12C, NFE2L2, E2F4, ALKBH5, LGALS3, MEF2A, CLEC4G, IMMT, SMAD1, KAT2A, EGR3, TET1, ZEB1, SMARCA2, RBP4, GNAS, AGER, JAG1, MAS1, PRKCZ, HRAS, MYOCD, PPP3CA, VTN, TFEB, ECSIT, TARDBP, NRP1, NFKB1, USP7, NAE1, FEN1, LAMA2, NTRK1, MRTFB, TOX, RARB, CD28, IFNW1, CTSS, CD24, TNFSF15, IL1A, CYLD, CSF1, STAT3, MYB, ABCB4, PMP22, CDKN1B, SH2B3, TNFRSF10A, ELANE, ETV3, ADCYAP1, SMAD2, CBL, USP8, IL17A, LILRB4, ZNF507, OVOL2, BANF1, HHEX, SIX2, ITGAV, ID3, PPP2CA, NFIC, TAB1, TRPC3, TYR, IFIH1, HLX, CXCL10, XRCC5, ALK, LIF, GATA3, IFNA17, ULK4, PNPLA7, GDF11, GABPB1, NOD2, ITK, TSC2, WNT5A, HSD11B1, DNM1L, SERPINA3, ULBP1, MAPK1, PCLAF, IKZF3, KMT2D, KDM8, HOXB5, BGLAP, JUNB, DDX5, AHR, RBL1, CCL5, HIF1A, EPHA4, UBAP1, TGFBR1, APOA1, CCL20, RICTOR, HOXA5, THBS2, IFT57, RASSF10, PRDX5, DCLK1, PTTG1, TNNI3, CHKB, NPM1, SELPLG, CD3E, MAPKAP1, RAF1, TBX5, CAMK2D, FHL2, BTNL2, HBB, STEAP3, CAPN6, IFNAR1, RUNX1, PRKCQ, CXCL12, CX3CR1, SMAD7, MAP4K4, CCR1, STX18, LRRK2, MSR1, PSMB11, MECP2, CD274, EIF4E, PTPN6, GSTM5, CD40, GSK3A, GATA2, RAB4A, HDAC2, SPINT1, SOX9, MYF6, CDKN1A, NCOA2, ARG2, TMEM120A, SOCS3, SLC7A2, IFNA4, RBPJ, VIPR1, H2AZ1, SASH1, MYOD1, ASCL1, TNFSF18, BIRC5, MYOC, TASL, TCF3, OSM, C5AR1, RXRA, PLCG2, FFAR3, SP3, PRL, VIM, LTBR, NFATC1, MTDH, SREBF2, SOX1, DCAF1, SPRY2, ARNT, CXCR4, NFATC2, USP19, RBL2, RPSA, IL27RA, DIABLO, PLP1, HIBCH, TGFB3, COL18A1, TOB1, MAPT, IGF2BP2, BMP7, TM4SF5, BMPER, SENP1, CGAS, FOS, TERT, YTHDF2, ELL2, TNFSF11, STING1, TREX1, HADH, TIMP3, PPP3R1, WBP2, SMYD3, CLEC4A, DLK1, TIFA, CNR1, WNT3A, LRBA, SCGB3A2, GAST, MMP2, DMRT1, TRIM38, IFITM3, CSF1R, SLPI, CARD9, FAS, IL11RA, VDR, ERBB2, SMO, BRD2, ADAR, LY86, PPIF, GATA4, NPC2, STAR, ACOD1, NR4A1, THBS1, TP63, PITX2, PPARD, MAPK14, ZNF768, ATP8A2, SPIB, DEPTOR, TCF4, EIF2A, AMH, EPCAM, CHAF1A, NKX2-1, LLGL2, USP39, DSCAM, IFNL1, PARP2, NQO1, IL5, DOK1, STAT4, PRKAA2, TFE3, SNCA, IRF5, SETD2, CEBPA, PIK3CG, CASP3, ZBTB16, HSPA5, RAC1, MAPK3, PECAM1, ESR2, EPO, ADCY7, CASP8, TREM2, PRKCI, TNFRSF11B, ETV5, FGF10, CD5, EPHX2, RGS1, PRNP, COPS5, PALMD, GSTK1, JMJD6, CX3CL1, IL12A, PLK4, GSDMD, GPX1, IL21, SSTR2, BCL2L1, DUSP1, FNIP1, UBR5, PRKAA1, PTGS1, GH1, CEBPD, HAND2, GFI1, RASSF1, SATB1, RRM2, PBRM1, NFKB2, MAP3K14, DLL1, CDK5, ROR2, GPNMB, EGR2, HOXA9, TICAM1, AIM2, AKT1, RACK1, NDUFA13, THRB, SOX3, CTSG, IL4R, LIN9, LDB1, MEF2C, HSF1, NKX2-3, IKZF4, RXRG, PPARG, CSF2, SMAD5, PIM1, PTGS2, HIVEP1, TNFSF14, UCHL5, SNAI1, ATP7B, S1PR3, ESRRA, TGFB1, UXT, RPTOR, MAPK9, IL25, PRKD1, HYAL1, HOXD10, CBX5, ZBTB10, EEF1A2, ATXN1, PTGER2, IKBKG, ADGRE2, SOX2, TGFBR2, EIF4G1, NPR1, DNMT3A, LEP, ABCG1, PML, ISG15, SPI1, HAVCR2, PTPRJ, DCN, IL10, HDAC5, ATF3, IRAK4, EPAS1, MAVS, EIF2AK3, KCNJ10, DPP4, TBX3, PSEN1, KDM5B, PAX6, KAT6A, TIA1, PRMT5, ST8SIA1, MAP2K1, LMO2, STUB1, TNFSF13, IL31, TLR7, TAL1, PROM1, PEX5, HOXD8, PARP9, DYRK1A, SERPINE2, PDLIM2, PANX1, YTHDF1, JAG2, PKM, NSD2, CLOCK, GPS2, POU2AF1, PGF, BACE1, CCN3, MAP3K7, IL11, CRKL, MDM2, USP22, CKAP2L, WT1, MNT, PRRX1, CD38, ARID3A, SRSF3, FADD, ADAP1, MYBL2, MUC13, DOCK8, EGFR, NRIP1, DLL4, SFTPA1, ARL6IP1, LDLR, IRF9, EDNRB, RNF31, VEGFA, BCL3, YY1, TNK1, TFRC, SAA1, AGK, SPP1, POU5F1, TGFB2, TET2, DUSP11, TPH1, RPL13A, NOSTRIN, MEOX2, CHRNA1, GNAQ, TBX2, GATA5, AR, E2F1, RUBCN, RTN4, TEAD2, SP1, IGFBP3, FBXO42, S100A8, E2F6, HOXA10, PLA2G2D, EGLN1, CCL2, MMP1, ROR1, PRKCB, CYP2J2, OTUB1, BMP4, BMP2, HEY1, ETS1, CD44, TEAD4, PRDM1, LEF1, NONO, TASP1, GABARAPL2, CSF3, NUMB, EDN1, FLT3LG, STAT5A, PLG, NFAT5, PNPT1, E2F8, PROCR, HMGXB4, PELP1, CASR, NOS2, BID, ICOS, HGF, RGS2, RORA, BAP1, LAMA4, IFNE, GMNN, ATG5, NLRP3, PPARGC1A, IL13RA2, CDH3, AIRE, EGF, STAT2, ACTL6A, CD2, SRC, SIAH1, ABL1, CD40LG, NOTCH1, SP110, KLF6, COL5A1, PTK2, IL33, FCGR2A, PIEZO1, MASTL, BRCA1, ZC3H12A, MVP, FGF1, MAP2K4, APLN, CHUK, TLR3, OGA, ITGB1, LEPR, IFI16, IFNB1, IDO1, ERBB3, CXCL8, CCRL2, FGFR4, EXT1, IFNK, BCR, UPF1, SERPINA6, IRF8, CHD8, TXK, ATIC, F2RL1, ITPR2, POSTN, VIP, IKZF1, NCOA3, RETNLB, CD5L, PIK3R1, REL, CD81, LCK, BRD4, KLF15, FTH1, LOXL1, EP400, LTA, GLI2, SMURF2, DSCAML1, NR1H3, CCND1, CALCA, TNFSF12, PARP1, INSIG1, IFNL2, EIF2AK2, ZMPSTE24, NR0B2, TRAF2, HOXD3, DNMT1, KDM2B, JUND, TRB, NCOR2, CCR5, KDM3B, SERPINA1, KRIT1, EP300, MSTN, LIPA, IRF2, TET3, ITCH, IGF2, RNF20, OXT, OAT, RHOJ, TNFSF13B, P2RY2, ZNF106, OSMR, PRKCA, IGF2BP1, COL6A1, LMNA, NRAS, ITGAL, KCNIP3, PIAS4, DDR1, IL6ST, SALL4, TNFRSF1B, PDX1, FOXO1, TLR9, HMGA1, ARID1A, PPARA, EIF4EBP2, IRF4, GPR174, ARID2, PLK1, RIPK2, GSK3B, IL7, IL4, ELN, LYN, PLOD1, ATF2, NODAL, NSUN6, KEAP1, ITGA5, PDE4B, PDK1, KLF3, ILF3, CBX3, CREBZF, NCF1, MED1, NRG1, SOX11, NPC1, CISH, UCP1, AURKA, MTOR, MAP3K8, FN1, CD200, PTX3, CEBPB, YWHAQ, NFKBIB, NCOR1, EBF4, RC3H1, NR1H4, NEUROG1, MITF, IPMK, TNFSF9, JAK2, RXRB, TOX2, CLCN5, SUPT20H, C3AR1, BCL6, GABARAP, TNFAIP3, SHH, SERPINE1, TNPO3, LMNB1, AKAP12, MMP7, CFTR, HNF4A, ABCA1, NBEAL2, TSPO, RIPK1, EGR1, P2RX4, HIPK2, TNRC6A, IL6, YAP1, CTBP1, MOG, TLR4, AEBP1, MAP2K5, PDCD1, CREM, CCNE1, LIMS1, CHEK2, TEAD3, GNB1, ITGB6, EPHB4, EWSR1, FYN, PLK2, SOX8, RUNX2, SIRT1, ETV6, ARHGAP21, LIPE, AGTR1, GLI1, GLB1, BHLHE40, AJUBA, FGF7, CCR6, USP28, FURIN, POGLUT3, MMP9, SHARPIN, CIITA, SYVN1, ID1, RIGI, NGF, TRIM37, FGFR2, POR, CDK2, MAT2A, HECTD2, DSP, DMD, TNF, RARRES2, CCR3, CORT, TCOF1, NEK8, E2F2, STAT1, TRAF6, EBI3, TEAD1, IRF1, HDAC4, RAG2, FNDC5, IRF2BP2, HDAC1, SEMA7A, TNFRSF8, ADORA2A, TAFAZZIN, CCN1, IRGM, SAMSN1, PHACTR1, RABL6, SMOC2, XDH, ZNF281, IL36G, FAR1, NOTCH4, CNTF, FABP5, PIM2, CXCR3, RB1CC1, ADAM17, CEBPE, MRTFA, PAX5, TGM2, SLC22A5, MYD88, B4GALNT1, RET, RNASE1, CDKN2A, HLA-G, SYK, UBE3A, FOSL1, MET, ERBB4, CCR2, RB1, THRA, CD46, BAK1, HOXD12, RHO, SPOP, TLX1, CKS2, GADD45G, FOXM1, IKBKB, FOXA2, RAD51, FOXC1, GPR15LG, NOTCH2, NFYA, E2F7, ESRRG, INPP5D, RARA, IFNGR1, LCN2, ACSL4, KLF4, TREM1, AGT, CD200R1, ANXA1, IFNL3, FEM1A, PPARGC1B, FSHR, TFAP2A, WNT1, S100A6, PLA2R1, DLX1, GATA1, APOE, ELOVL3, KLF2, CD14, SLC15A4, GIP, ERG, SMARCE1, CXCL3

Column: pone.0302344.s005.xlsx-IPA_USR-Upstream_Regulator
Genes (69): ZBTB10, IFNB1, CNTF, IL15, TNF, PIK3CG, SYK, TCF4, MOG, TLR2, PRDM1, GATA3, IPMK, IL18, SLC15A4, ID3, ZBTB16, PTGER4, FFAR3, SATB1, PARP1, CD28, IFNG, CTNNB1, OGA, OSM, WNT3A, CD44, IKZF1, SP1, CITED2, LILRB4, ATP8A2, IL21, PPIF, IFNL2, DICER1, ITPR2, IL10, CSF2, NR3C1, IL4, STAT3, MYF6, NFATC2, STAT6, CREBBP, IL1B, TP53, NLRP3, CD40LG, TBX21, ERBB2, TGFB1, IL2, BHLHE40, IL13, CBFB, IRF2BP2, INSR, GATA2, IL6, IL5, TYK2, AKT1, AHR, TCF3, SENP3, STAT4

Column: pone.0302344.s007.xlsx-IPA_Cytokine_USRs_--Upstream_Regulator
Genes (101): IL1A, TNFSF11, PF4, CCL2, IL1B, TNFSF10, IFNA14, CCL20, IFNA10, IL17A, IL17F, IL36G, CXCL3, CCL5, TNFSF15, OSM, LIF, IL10, IL18, VAV3, TSLP, IFNE, IL32, IL3, IL11, IL24, TNF, IL1RN, CXCL2, IFNA7, FLT3LG, IFNB1, TNFSF13B, IL5, IL7, IFNG, IFNA8, IFNL3, EPO, CXCL10, IFNK, IL4, C5, IL36B, IFNA4, CXCL8, IFNL4, IFNW1, GPR15LG, CXCL12, IFNA21, CCL11, CSF1, IL33, CD40LG, IFNA6, IL16, CMTM4, IFNA17, PRL, CCL3, THPO, IL37, EBI3, CXCL5, IL12B, LTA, IL21, IL9, EDN1, IL25, CNTF, IL23A, IL2, IL36A, MIF, WNT3A, FASLG, IL6, IFNL1, TNFSF13, TNFSF12, IL27, IL12A, IL38, IFNA16, SCGB1A1, IL22, NAMPT, TNFSF9, CSF2, WNT1, CX3CL1, IL15, SPP1, IFNA5, TNFSF14, IL13, CSF3, CXCL1, IFNA2
